Paper: PMC8904600
Source: Rummagene, which extracts columns of genes from supplementary tables. Genes are given as human symbols even where the study used another organism, and not in the table's order.

Column: 41598_2022_7059_MOESM1_ESM.docx-0-gene_name
Caption: tested media, only mTeSR1 supported further expansion and establishment of iPSC lines (Supplementary Fig. **S1**)  Supplementary Information 1
Genes (52): PRDM1, CD24, TCF3, NANOG, LEFTY1, SFRP2, TFAP2C, SUSD2, NOG, JARID2, FUT4, PRDM14, LIN28A, FOXD3, ESRRB, DNMT3L, DNMT3A, TERF1, SOX2, KLF17, NODAL, KLF4, BEX1, PTEN, GRB7, FGF4, CFC1, FGF5, ACTB, TFCP2L1, CRIPTO, RAF1, KLF5, DPPA5, NANOS3, CD9, DPPA3, FZD5, TEAD2, EEF1A1, GABRB3, LIFR, POU5F1, CTNNB1, IL6ST, TERT, MYC, LIN28B, KLF2, SALL4, ZFP42, DNMT3B

Column: 41598_2022_7059_MOESM1_ESM.docx-0-gene_id
Caption: tested media, only mTeSR1 supported further expansion and establishment of iPSC lines (Supplementary Fig. **S1**)  Supplementary Information 1
Genes (59): TFAP2C, TERT, PRDM1, TCF3, KLF2, LIN28B, OTX2, RPLP0, NOG, DPPA3, FZD5, CTNNB1, CRIPTO, NANOS3, LIN28A, ZFP42, PPIA, ESRRB, KLF4, KLF5, KLF17, EEF1A1, TERF1, MYC, SALL4, TEAD2, IL6ST, FUT4, NANOG, SUSD2, BEX1, LEFTY1, PODXL, SFRP2, RAF1, PTEN, FGF5, ACTB, SOX2, LIFR, POU5F1, DNMT3B, DNMT3A, TFCP2L1, FGF4, FOXD3, POU3F1, ZIC2, GAPDH, PRDM14, NODAL, DPPA5, GABRB3, DNMT3L, CD9, REST, JARID2, GRB7, CD24
